Paper: PMC7468443 (part 5 of 6)
Gene lists read by software from the paper's tables and supplementary files (Rummagene). Names were converted to human gene symbols, whatever the organism studied; row order is not kept.

Column: Data_Sheet_2.xlsx-DEG_6h_LPS-Unnamed_7
Caption: we identified 5,760 genes that were differentially expressed (DE) between non-stimulated and stimulated AM (**Supplementary File S2**)  Click here for additional data file
Genes (2065): VCPIP1 C15orf61 TTYH2 SLC1A3 PPFIA3 RGS2 CTIF SUSD6 CRACR2B ALDH3B1 UPP1 EZH2 MPV17L2 MICAL1 SERPINB2 ACACA WASHC4 MARCHF3 SLC60A2 PLXNA1 SETDB2 PLEKHM1 TSSC4 CRLF3 SGK3 ARVCF TAPBPL SSBP4 SFXN3 SAMD4A MAST3 SCRN2 DTX3L ARL4C ZNFX1 SMCR8 FOSL2 KIF21B SLAMF7 SLC16A6 CCDC85B ERG28 SYNRG ZNF618 CDS1 TCF4 IL23R SEMA6C TIMM13 ENTPD7 RWDD3 ABTB1 CNIH3 CITED4 CDC25B TBK1 PLXNB1 CALCRL NOTCH3 SLC38A12 CUL2 CEP41 ACAA2 LRRC46 RANBP17 B3GNT2 HIRA PML NLRC5 PMAIP1 EVL SLC2A6 PFN1 LRRC24 XPOT SH3PXD2A WDR93 SETX MAMLD1 DLG5 TNIP3 MPP1 ABCC9 CPB2 MCL1 OLFM1 SGSH SLC25A40 ANKRD52 CLEC2B ZC3H12C GAB3 TET2 NFKB1 ADAMTS15 SLC26A2 FAM20A CTNNA1 ATG4A ABCG2 APP RNF222 CCL17 CHST14 ANKRD46 IRAG2 EPS8 INHBB PRKDC C5AR2 CEBPB RELB TMEM243 PDE4B NDEL1 BCL10 FN3KRP CNR2 SQLE HDHD5 TTLL12 ZNF697 EXD2 PTPN23 RAB30 ITSN1 FRRS1 LIMS2 PAFAH1B3 NOXO1 MAP3K13 FAM20C PFAS IP6K2 MORC3 ELK1 CRY1 IFI35 ADAMTS7 RIC1 R3HDM1 PPTC7 MACC1 TSHZ1 ACSL1 ANKRD50 OCSTAMP P2RY14 SH3GLB2 DLG3 CKS2 WDFY1 LRRC25 TUBD1 BLTP1 AGPS AKAP1 SNX9 KHNYN PHACTR2 GNG2 STAT6 NPC1 NEDD4L JPH4 WWC2 KIAA0930 PIM2 TGM2 NUDT22 TGFBR2 SFXN4 HLTF FJX1 YPEL3 GPR65 BIRC3 KLHL22 SERPINB7 NUB1 SNX29 MAP3K6 MOB3C SLC35D1 TRIM5 FAM120C SFXN2 SEMA3C INPP4A SBF2 TEX264 PKN1 AMBN CDC42BPA PTGES3L LNPEP PRKCE ANKRD16 CYP27B1 DEUP1 PABIR2 TTF2 MMP28 GPR160 C5orf22 DUS2 AARD JAG1 TFAP4 COA4 PKIB AP1S3 SEPTIN6 RCAN1 IL17RC PDCD10 PLEKHA3 HES7 BTBD8 SAT1 ABHD14B CEP19 RNF125 ARG2 PPP3CC MCM4 SYDE1 TTYH1 ZBTB5 SLC35C1 BDH1 TMEM145 NR3C2 PLXND1 HADH GMPR HR IL12B IL2RA MDN1 FGR TAP1 CASZ1 DUOXA2 CXCL8 TLK2 FIP1L1 TAX1BP3 THNSL1 RNF166 ESRP1 MAPKAPK2 LONRF3 ESYT1 VMA22 PALM2AKAP2 IPO13 B4GALT6 ZNF219 TNFAIP2 PISD LMAN2L SETD1B ATP6V0A1 SERPINE1 DPH3 C1R CEMIP2 BCL2L14 STIP1 PXK CFAP126 LRRC59 ATG16L2 MRPL12 PRELID1 FAM76A GMFG NLE1 CHAC1 OSBPL9 PMP22 MAGIX HOMER3 RRBP1 CMTR1 AFG2B N4BP1 IFNG VPS13C FGFR1OP2 ARHGEF25 RGS14 NAB1 CLMP TRAIP IL1A TIMM8A TMEM143 CTDSP1 GTF2H1 DDX60 PPARG PNP ACAP3 GPATCH11 KDM6B CARMIL1 UGCG ABCB9 ABHD6 SAMD1 COTL1 BAG1 SERPINI1 B4GALT5 TLR2 CCDC6 TNFRSF6B ECI2 TPM1 KDM3A TRIB1 RNF170 WHAMM RGS10 MKNK1 CIDEB KRT23 TMEM17 PTX4 COL14A1 MAP3K8 FAM217B MILR1 JUNB PGP ENOPH1 TOB1 DNAJC1 TGIF1 OAS2 TBC1D2B SOCS3 PNPLA2 TOR1B NIPSNAP2 JPH1 HIC2 MXD4 TYRO3 PCF11 BCL3 VPS37C TMEM223 ACTN2 EHBP1 TPCN1 ATF5 CDCP1 TEC DYRK3 TMEM268 ASB13 ATG10 TBC1D9 MICALL2 SYN1 PTPN13 CLCN3 RAC3 LIPT2 NAGLU IVNS1ABP CEP152 NCOA3 NAA30 CYB5A NFKBIE PPA1 RNF103 EPHX3 ENPP1 APCDD1 FAABTP PITPNC1 PER3 LYN PIK3IP1 ALAS1 SNX18 FBXO30 ID3 ADCY9 APBB1IP DNAJC13 GLRX5 SMAD7 UQCRQ CORO1A PRRG4 RGS8 MFSD2A GALK2 ATAD1 DDX3X MARVELD1 TMEM54 NFE2L3 TCTA KIF7 MARS2 CNOT4 TBC1D9B ACBD4 SLC25A28 AQP11 SOX4 SLC25A15 ADAMTS6 MYOF H2BC3 TESK2 DMD CCDC107 NUP153 COQ10B MPDZ SLC48A1 CAB39L STAG2 MEIOB ENTPD6 NFYB SPINK9 MXD3 OSBPL1A ARHGAP23 SLC36A4 C8orf82 PELO SIRT5 DBNDD2 LCA5 CCL5 DOT1L PRR5L PRRT4 LONP2 ADGRG6 MARCHF8 EPHX1 ARID5A TNIP1 CCL3L1 PTK2B FMO5 STX4 IQGAP2 IARS2 MINK1 HDGF STRADA RGS19 DENND1A DOCK8 CAGE1 STEAP4 NCOA1 PCDH8 FRZB MASP1 CD86 FGF11 FCHO1 CD40 TK2 MTFP1 CREB5 CCM2L DAXX TEP1 TRIM36 ASCC1 MARCHF2 KLHDC8B CDHR4 SLC25A25 TIGD2 FAS MCM6 TP53INP2 SASH1 HDDC3 ZFHX2 SIPA1 SS18L1 RUNX3 HAAO TMEM229B STX7 DUSP7 LGALS3BP FBXL4 TSKU SLC49A3 MMP14 PUS7L RAD51D LBR RPS6KL1 JPT1 CMBL TIA1 PPARD HSPA13 ACOD1 SEMA7A SAMSN1 SRP19 COX6A2 DZIP1L PRF1 ST3GAL3 GPR82 PLEKHA7 MYBPC3 ZNF189 PGAP6 RFTN2 MDFIC RNF19B HTR7 KCNN4 PLCD1 FABP3 SPAG1 EML4 TECPR1 CXCL2 TMEM88 SLC7A8 ZFAND2A CREBRF IFIH1 VPS11 AGPAT2 RPA2 RASSF5 MARCKS ERCC1 LAPTM4A SH2D6 PDGFRL TNFSF14 ITM2C NUDT13 EIF2AK4 GLIS3 BTAF1 RBFA ADSS2 SERTAD1 LIG1 PHYHIP SNX6 ITGA5 ARX THRB MARCHF5 PSMA3 SLC25A23 ZNF281 CASP7 PLEK FECH RFTN1 TNFSF12 TMEM50B ADAP2 DNAJA4 H1-0 BCAR3 SNX24 TGM3 ARHGAP22 TRIB3 DUSP5 DIP2A PLEKHF1 PEX26 FSCN1 TPST2 CCDC9B BMPR2 MLLT11 MAD2L1BP EMCN ARHGAP9 TACC2 TIPIN BMF ARF5 GPR85 GPBAR1 EMC9 ALKBH4 ZDHHC20 BIN2 CFAP184 SELENOS ENTPD5 FBXO17 PGM2L1 TMEM26 LMO2 IDO1 TRMT11 ARHGAP45 UBA7 CAMTA2 SLC7A5 THYN1 C19orf12 RNF169 SGPP1 P2RX7 NFE2L2 NEURL3 KLHL27 CD80 AMIGO1 AQP9 TYSND1 ABHD4 FOXS1 CSRNP2 CHD9 TMEM238 MCCC2 SULF2 TLE4 RELL1 FAM222B SNAI1 MYO1E DNTT AOAH ECT2 VXN STAT5A ESRP2 COQ10A SPAST DHCR24 MYCL IRAK1BP1 NFATC1 ACKR2 NFKB2 ACAT2 CTF1 CXCL9 AXL RGS1 CCDC126 SDC3 IPPK KIF18A SPSB1 VNN2 MCM10 ZSWIM4 GNG11 CD14 RNF19A HDAC9 SCIMP DGKD CXCL11 HPSE DAGLA PDE5A RFX5 BRI3BP RCAN3 PIGN HK3 PDHX PSMB8 NABP1 SLC27A6 C3 FRYL CDKN1A NUPR1 THRA HMGXB4 RBM23 ANKFY1 CNOT2 TAX1BP1 TGM1 SNAPC1 NOA1 KIF3A FAM149A SLC1A2 PHF6 GRAMD2B ANKH TYK2 TRIM21 PIM3 MINDY1 TMEM117 ZMIZ1 PGCKA1 TXNDC16 RAB11FIP3 BMP1 PLCB2 CDC42EP2 CHDH NT5C CXCR4 ZHX2 MTMR1 SOWAHA RPS27L NOL10 FGD4 LDAF1 TRAFD1 HDAC5 JDP2 CTH PRIMPOL ACAP2 P2RY11 TUBA8 VPS37A PREB UBAP1 BSPRY UBASH3B MASP2 TMEM144 RNF114 DLEC1 UBE2L6 HLA-DOB TRAF3IP2 PTGES2 CCL11 RPS6KA5 CTU2 SMURF1 LAMP2 GPR146 RGCC NOL6 AK7 HCN2 KAT2B PROSER1 PARP4 BRCC3 ETS2 RASL10B IL15 ASS1 DCAF10 PTOV1 AP1G2 RAB7B TSKS SESN3 SLC46A3 RUNDC1 AMER2 FUOM TNFAIP3 UQCC6 ZMAT3 B4GALNT1 XRCC3 FKBP5 AGFG2 TMEM106A CFLAR FBRS RASSF4 ABCA1 SNX21 EMB PRRG1 RND3 PRMT7 CHST3 SLC12A6 ISOC1 ACAD9 SPIRE1 CENPU ZCCHC2 WDR91 SLC46A1 ITGB8 PAWR FAM53B CHST15 PTGS2 NBN CD69 CNIH4 PCYOX1L RXFP1 B3GNT3 TFRC PAN2 EPB41L3 DNAJB2 CMKLR1 EXOSC7 S1PR2 USP25 TRAF7 ALAD AZI2 TMEM52 SENP2 ZNF280B DHX34 MTHFD1 ANKRD22 IMPA2 PSMF1 PHC3 PRAM1 C19orf81 IL23A MMS19 GZMB SOAT1 PLK3 RNF213 CFAP36 ENTREP3 CD38 SUCO NFKBIB FGL2 FBXO11 RAD9A ABCG1 ARHGAP1 CELSR2 TMEM140 TSPAN13 TMEM154 BAG3 CLCF1 NFKBIA NPTX1 TRMT61A SLC22A3 CFL2 RASAL2 FBXW11 BTBD2 FBXO9 FYN YJU2 DYRK2 SIGLEC1 LEPROT TRAF4 PPP2R5A CUL7 IFT27 DDAH2 ZBTB14 CYFIP2 ABL2 EEF2K ATP1A1 STX1B MIMS2 TRIM14 OPTN BBX GPR84 CFP RNASEL STOM CLSTN3 NADK NDUFAF6 MMP2 SETD9 SLC25A20 EVI2B ASB4 KDM5A IRAK3 TESC RMI1 GTPBP2 GPR132 PLEKHA4 NDUFS3 HHLA2 SEMA6A CMTM3 ITPRIP QTGAL TST MXD1 COLGALT1 SKI CCR5 ZC3H12D SNN TNFSF15 TMEM120A GLUD1 MCRIP2 DOK6 TMEM86A RICTOR LANCL1 TRIM7 HSH2D NINJ1 MTMR12 PCNA RPS6KA4 CSF3 EVI5 TMEM97 AHR DNAJB1 NDUFB10 ADORA2A MLEC TOR1AIP2 FDXR HAP1 RC3H2 PTPMT1 ARHGEF3 GSTK1 ENO2 SLC71A2 INPP1 STK3 CD37 FAT1 ATP23 FGFRL1 NFAT5 ZNF598 ABCC5 HERC5 DNAJB4 TIMP1 MAGI3 LRRC8C ETFRF1 GPR34 IFT80 OSBPL7 STX17 CHRM3 STN1 ZNF662 PSTPIP2 SWT1 ACOX2 CSRP2 PRKAG2 TICAM1 CASP8 BHLHE40 CFAP74 TMOD3 ZNF804A NMI ISG15 STRIP2 RBBP9 BAD FAM89A G0S2 THAP5 ERO1B PHF11 CXCL10 ILDR1 BACE1 AZIN2 LIN52 PPP1R3E HERPUD1 DNPEP ADO METRNL APRT MERTK AKAP7 CCL22 RILPL2 SOCS1 NSD3 MMS22L FUT8 INTU RAB21 PCK2 EPB41L4A SHISA4 DCXR GSDMD NAMPT CYP1A1 MMP12 PLAGL2 PRKAB1 SAG OSER1 SLC45A4 PLAAT3 PGM2 DUSP2 FAM219B FOCAD TNFAIP6 PPP1R15A PPP2R2A BTK MESP1 IGSF3 DISC1 CASP10 GBP2 GNAT3 RARRES1 SRC NFKBIZ GADD45B HIP1R OXLD1 EPSTI1 PANK3 BCL2A1 ATIC PREP NOS2 CNDP1 RRAGC HFE SLC13A3 MOB4 MSH2 HRAS NSMF ARAP2 GPATCH2L GTPBP1 ADM THEM6 UBQLN4 ETV5 BNIP5 MTRF1L BRPF3 ACER2 RGS12 NT5C3B TIGD7 CCNJ RB1CC1 NBEAL2 ACSS2 DUSP1 ZNF791 CA5B MED25 SLC25A13 PGLYRP2 ATAD2 TOP1 ARHGEF16 ISG20 SYNE2 RNF24 RAB34 MASTL RBFOX3 KDSR DYNLT1 HHEX C19orf38 TARBP2 ARSG STAT2 IRF1 MLKL TUT7 NAE1 NBR1 INPP4B RIGI GALNT6 RLF PRR5 PTGES3 CRYBG3 MX2 SLC11A2 INPP5D SAP30 CAMK2G UQCC3 ERRFI1 PSMA6 USP42 TAB1 TOR1AIP1 FAM120B PAOX TMEM205 SFMBT2 MCOLN2 GANC DEXI TMEM120B DARS2 ATF4 MSC GLIPR2 CYREN TRIM26 EPCAM SMOX LIMK1 RNMT IL7R SHTN1 SLC7A6 CNNM4 ATAD5 DNMT1 CTC1 GALT SLC22A23 SMG1 ATP8B4 RPUSD1 CALD1 ZDHHC9 PON2 UBXN11 MX1 KLF2 MAP7D2 PLSCR3 GLUL RNASEH2B PTPN6 TAOK3 SLC25A1 LRRC8D PNPT1 JCAD NYAP2 SYTL5 TTC13 DNAI7 MBOAT1 CLIC2 DECR2 ALDH2 SLCO2B1 CAMK2D ADD1 ZBP1 PARP14 CLIC3 CYBRD1 CD2 AREG OTUD4 PLAU PSMD7 TREM2 THTPA ACVR1 RASGRP2 DHX58 KMO MESP2 PTPN1 PHEX VSIR STK11IP STX11 SBNO2 FAM111A RBM4 CTDSPL2 TIRAP UBL3 MGAT3 GPAM SUPT6H CHSY1 SLC2A9 NAA10 KDM5C ARHGAP25 MRPS14 WAS SFXN1 EIF2AK2 CENPH C1QTNF2 VARS2 VDR PIK3CA TBC1D8 RNF135 MACO1 FMNL3 TNF REEP3 MNDA SNX30 OSBPL8 UBE2D1 C9orf152 ST6GAL1 BRWD3 NDUFAF2 TTC8 EEF1AKMT3 ANXA1 CRYZ ZNF639 C5orf24 PAM ANAPC16 SOWAHD GHSR CHCHD10 ETV3 ENDOG TRMT2B BAZ1A EBI3 CBX6 UNC13D FRMD3 TMEM115 RHOBTB2 CAMKK2 PTAFR TIPE2 MAP3K7 ANKRD39 C2orf69 CHMP7 KIF27 STARD3 INHBA FUBP1 DUSP8 TDRD7 SMCHD1 ACTN1 COX7A1 USP5 ABHD8 TLCD3A USP18 SLC30A7 CDKN2B CD163 DDB2 LPXN ASNS ZDHHC14 IFNLR1 CNNM3 ZNF282 RNF44 HMOX1 FBH1 C3orf38 IL4R SLCO4A1 MRPL34 KLF9 DDX27 CALCOCO2 ATP11C RBM15 PXYLP1 RHEBL1 DCLRE1B AHCTF1 KCTD13 MTAP NHLRC1 DUSP10 MRAP2 MXI1 MLLT10 ARL6IP5 CYTIP IRAK2 CHD1 RFX2 LTB4R LGALS8 ST6GALNAC2 SMAGP TAPBP EXOSC5 PLAC8 DORIP1 CSRNP1 PARVG ARMCX4 VAV2 SDHB MIER3 CCM2 TMEM141 SFXN5 LMO4 RAP1GAP2 ACE PTPN12 CMTM6 TMEM102 VRK1 TAB2 PALM FLI1 RIPK2 MR1 MICAL2 NRP1 LPCAT4 IER5 SLC25A17 RARG PCBD1 GDAP2 C1QL2 PARP9 CAPN3 COXFA4L3 ZYX PBX3 TSEN34 CD72 SMAD9 CORO2A SC5D NISCH DRC3 ARL5B SLC46A2 FBXO48 PLCL1 HEG1 BATF3 MATK USP6NL ABHD12 ZCWPW1 AEBP2 ABCB6 LYPLAL1 FARP1 PDE3B PORCN DYM HPCAL1 KLF8 SRSF3 DBP NAAA TMEM150A ARV1 ADCY5 HES4 MGAT5 MYO10 SPTBN1 ARHGAP18 RELCH RAMP2 ASAP3 VPS54 FAM91A1 PPP1R14B MARCO PARP12 WASHC1 OSM ZFP36L2 NKIRAS1 ALDH7A1 POLR1F HACD4 TBC1D32 TNFSF13B ACCS NFIL3 MALT1 CHST4 IER5L PLA2G2D ZFHX3 LMNB1 TOR3A ENKUR EWSR1 CHAF1B UNC119 HGH1 CDK12 C3orf70 S100A10 CD209 SLC29A1 COMTD1 ANKRD66 ITGA4 NT5DC2 ECHDC1 RUFY1 UBXN7 PTGS1 BID DGUOK DHRS9 PIK3CG MTNR1B UNC93B1 RHBDD1 SLC22A15 TBC1D1 COQ8B FKTN PLAUR ADCY7 EFNA5 CD53 CEBPE DNAJB9 GIMAP8 NUP98 TIPE1 CLEC11A NPL CLIC4 CLEC5A MSH3 SHFL PRKAR2A STXBP1 SLC25A29 ELL PPEF2 ZC3H12A PYCR3 RAI14 MTCP1 GCNT1 STEAP3 TMCC1 CAMKK1 IFIT2 CIITA DNAAF11 LDLR FFAR2 ARRDC3 HSPB6 FAM43A ZDHHC18 CBR4 CHRNA9 MBOAT7 CDK17 QTRT2 MYO1F TRAPPC3L ALG6 CIP2A MCM3 CSF1 SIGMAR1 PDGFC RAB4A CLPP CD48 GPATCH3 IRF2BPL BCAS3 GCLM NR6A1 ARRDC4 NIBAN2 FNDC3A TAMM41 AGO2 ZNF362 CNPY3 SDCCAG8 PSD3 NLRX1 KIAA0513 IL6 GDF9 MAFK EREG XBP1 IRF2 FURIN ABHD17B FICD RADIL CYP4V2 OASL CHD2 SMPD2 WSB2 EEFSEC SLC68A1 SACS SLC25A19 MREG NT5DC1 ETNK1 TPD52L1 ABHD16A RGS16 KRAS WARS1 ZDHHC7 TMEM150B GFPT2 NGLY1 MAF IFITM3 NEIL1 WDR76 DOCK7 ZBTB39 TMEM156 DTX3 LRP8 GAREM2 ATF3 ABTB2 KLF5 HNMT PDK4 IL10RA SLC16A14 PELP1 ARHGEF40 SH3PXD2B STAT3 ITGA7 PAK1 CASP3 BCL7B ZDHHC8 ACBD3 TMF1 LETM2 CRYBG1 CTLA4 NLRP12 DENND3 DROSHA FIG4 PALD1 TNFRSF21 L3MBTL3 SOCS7 PIP4K2A SGCB PEAK1 EIF2B3 TXNRD1 TRIM25 PARP3 AP1S1 TMEM254 HECTD4 BAG2 IRF7 RPAP1 SOX15 RSAD2 RRP1B TTC31 NECAB3 DNAJA1 VKORC1 PIK3AP1 DLAT TRAF1 FBXO7 HBEGF SLC41A2 VEGFA ZNF648 KIN GPR18 THOP1 WBP4 SESN2 PARP2 IFIT1 FAN1 GLCE AZIN1 TSPAN14 NTHL1 SRGAP1 PHLDA3 JADE2 FAM78A IL1RAP TENT2 RC3H1 IL4I1 RELT AGBL2 CCR7 ADGRE3 GTF2I MAD2L2 C1S REV3L BCLAF1 FBXO39 CCDC50 ITGB5 ATRN DUSP16 H6PD SCLT1 ADAT2 TSPAN2 BRD3 DAB2 RBL2 PLXDC1 PACS2 GCNT2 OIT3 HLA-DRA SIRT1 POLD2 TEX2 PABPC1 EDN1 TTC9C SECISBP2 DCUN1D3 TRAF2 CASP6 IDE PIK3R1 DOCK10 IL18 DHX8 MAX SLC66A2 SAMD9 RGL1 TMA16 BTBD6 CLEC14A PCYOX1 AMPD3 NRP2 STRN ADAMTS1 CARD9 CD302 PAQR4 DMXL2 TMEM47 PSMB9 SLC27A4 PARN SMARCA2 EHBP1L1 ERCC5 BRCA1 NRM PDK2 MED11 IKBKE HILPDA ARHGAP15 WTAP CMPK2 CAD PDK3 C2CD3 RASGEF1B SAMHD1 EMP1 ATP13A2 EEPD1 CARNMT1 HS6ST1 KLF7 RAB12 KDELR3 MTHFD2 PLXNB2 C21orf91 NECTIN2 FAF1 MIDEAS KLHL13 IL16 IKBIP TFEC CASTOR1 MRPL4 FSTL1 CD274 JAK2 SP7 CREB3L4 IL12RB1 CHPT1 MAP4K1 HMGCR CPPED1 IL1B LRRC75A SLC35D4 SNX15 PTCH1 CASP1 INTS2 PTGR1 CCRL2 TMEM131L CLN6 MED13 SLC38A2 MAP4K2 LRIG3 G3BP1 TENT4B TRIM65 DHX36 RPAP3 PGAP4 GPBP1 REL SMAD4 PLEKHM3 KCNK6 TRIM56 GIPC1 PIM1 ICOS CFD NENF PARP11 MMAA CHI3L2 DENND4B SNX25 RHOH PLAC9 HMCES IL27 RAPGEF2 TM6SF1 ELOVL5 PPIF MAP3K3 C5AR1 SEPTIN11 FOXJ2 SNX10 CCDC191 HYAL1 DPP3 LZTS2 MIER1 RUNX1 E2F1 DAAM1 RNPEPL1 ZNF239 SLC18A1 ALDH1L2 RASA1 IFI44L LIF CCNG2 TNFSF10 IVD BST2 ZBED1 DDX24 RNF152 STXBP5 HMMR ARG1 GBE1 SLC25A24 CDKN2C ADA RNF115 RAB2A GCK SPIN3 OGFR TRIO ADAR E2F3 SIRPB2 CCL20 IFI44 GPR171 PPP4R2 F3 TGIF2 USP53 CORO1C MEX3C HMGB2 RNPEP PFKFB3 SASH3 PEX11G RBMS2 HERC6 CYB5R1 ACAD11 TMEM267 ZNF251 SOD2 FBXL17 PLK2 NCEH1 CCR1 FBXL20 ASPH PDCD1LG2 RHPN2 GJA1 H1-3 GOLIM4 ZFYVE21 PAPSS2 EEIG2 RMI2 TCEAL1 EMID1 SUMO3 FOXO4 ENOSF1 PSMD10 STARD8 MOV10 TOMM40 CCDC86 FAM114A2 PSMD3 IP6K1 TPCN2 TGIF2-RAB5IF TYMS ANKRD28 PREPL RBBP6 STAT1 CSF2 RCSD1 CNP RNF39 CBX8 SMNDC1 ZPBP PTGES NRROS FRMD6 NIT2 NACC2 FILIP1L PIK3R5 POGLUT1 METTL1 RASGRP1 TMBIM6 SELENOP RRAS IGFBP4 NCK2 DPY19L3 ATP13A3 SMIM26 RALA TP53BP2 RUBCN LYL1 FSTL3 IRF4 BAHCC1 OSBPL3 TNFSF11 NT5C2 SYNGR2 FAM111B CHRNB1 ICAM1 SLC27A1 SAMD8 TNFRSF9 GGA2 TMEM52B SCAMP5 SCMH1 GEMIN8 BAK1 TPMT L3HYPDH GFOD2 TIGAR GRK5 NTN4 TMEM65 ETV7 THBS1 NECAP1 UBAC1 BTG2 PANX1 PHLDB1 RGS5 TIFA CEP250 P2RY1 NAALADL1 ZC3HAV1 FYTTD1 RAB11FIP5 HAUS8 USP15 C2CD2 FLOT2 FAM177A1 SLAMF8 CCDC71L IFIT5 PYGL IFT25 MRTFB SH3BGRL2 METTL8 ZFAND4 TRAF3IP3 CDC26 LYSMD2 EHD4 ITPK1 NARS2 MBTPS2 PTPRJ CBX7 TIGIT SLC25A43 CREB1 CLCA1 TLR8 KYNU RFWD3 JADE1 ACSL5 ERLIN2 NOD2 AUH MCTP2 RAB3GAP1 RAC1 ALG5 SGK1 IDO2 MEGF9 CALHM2 PSD PDXK METTL21A SYNM RIOX2 SH2D1B TCFL5 TMEM71 UBTD2 FOSL1 HSPH1 MOCOS VCAM1 ADAP1 GLTP SDC4 COG5 MPPE1 FCHSD2 WDR7 COLEC12 CDK5R1 SP110 CEP44 PRRT3 EARS2 GVQW3 TIAM2 FUNDC1 OTULINL OSBPL5 SCARB1 FMR1 PADI2 ARHGAP31 IER3 CBLN3 RBM18 CHORDC1 RIN3 PAMR1 MAPK8 ZMYND15 USP54 SEMA4D PLXNC1 SMAD6 NTN1 PNPO CGAS LEF1 LIPG ZNF449 ERAP2

Column: Data_Sheet_2.xlsx-DEG_2h_Poly_IC-Unnamed_7
Caption: we identified 5,760 genes that were differentially expressed (DE) between non-stimulated and stimulated AM (**Supplementary File S2**)  Click here for additional data file
Genes (702): SWSAP1 ILDR1 RYBP C1orf216 PPA1 IL15 NECAP1 CEP44 RBM18 VCAM1 C19orf44 PIM3 C21orf91 TENT5A WTAP ZFP90 UCP3 RMI1 CEP85 SLA CCL20 FEM1C PANX1 LYSMD2 PIMREG ZNF514 MRAP2 IL10RB MAST3 SESN3 FAS ZNF688 LTA4H CLIC2 CCL5 CCDC137 AARD CHST4 ZNF182 FAM111B ZNF282 MSC MIDEAS ARL5B PPP1R3C ZNF646 UBE2D1 IDO1 SAMD9 ACKR2 ZNF599 KLHL22 FHL3 DDIT4 ZNF461 CFLAR AK7 MASTL PLEKHF1 CISH ATF5 DESI2 EREG TMEM52 CEBPD SMAD7 IGF2BP3 STARD8 DTX4 NRIP1 NOD2 NME3 TIGD2 TIGD7 POMK PIM2 FAM81A ITPRIP PIK3CD TBC1D2 TNFSF8 BICRA TIRAP VNN2 LRRC8C COX19 RGS5 CXCL10 HEATR9 CCL2 NAMPT TRIM59 SOCS5 IRF2BP2 RMP64 FRMD6 GAREM2 IRF8 TRIM35 PHC2 CFAP184 ARL11 IL2RA SLC36A4 SIDT2 IFIT1 SNX33 CCDC87 UBASH3B SGMS2 TFCP2 ADAMTS1 SLC2A6 AP5S1 CLIC4 ZBTB48 PGAP4 NUP43 ZBTB3 TMEM186 AMOTL2 BCL6 IFI44 ETV3 PCMTD2 CYLD SLC25A25 SOWAHD C9orf152 DUSP8 CSF3 MSL1 P2RY13 MAFF ARID5A DMXL2 GPR171 PPP1R15A CLCF1 MFSD2A MRPL28 RNF39 TFAP4 GTF2B SNAP23 IL1RAP TIAM2 ARL4C ATP2A2 HES4 B3GNT2 FILIP1L SLC71A2 ZBP1 ZC3HAV1 GLUL TMEM229B NFKBIA TCEANC2 FFAR2 RBM12B ZNF287 TNF C19orf47 NFKBIL1 CCL3L1 RNF152 ZSWIM3 CNNM4 ZSCAN2 ZFP64 SNX18 BCR PDK4 BSPRY PNP MAP3K5 CD40 BEND3 SOD2 EXTL3 LTA EGR1 NOCT N4BP1 RND1 TRAF1 PATZ1 LRRK2 MNT SERPINB7 PARP11 WDR74 PCDH8 SMAD4 NLRP3 FGL2 ZBTB5 RSAD2 MOB3C OASL RIPK2 KLHL25 RCN3 BACH1 GPR160 SERTAD3 PSTPIP2 KLF4 STAT2 MXD1 EHF PPIF GPR84 BCL2A1 SNX21 FRAT2 AREG SDC4 PRRT4 ZNF574 PLEK C3orf38 DUSP6 TRIM8 SLC25A28 PRMT6 ING2 RHEBL1 MLH3 DOK3 FPGT FASLG CCRL2 IL4R SPRY2 IL16 MTCP1 CH25H TMEM102 IL10 BORCS6 BTG2 PHF13 FBXL19 DUSP2 TRAF3 CD38 KBTBD4 MX1 TXNIP BATF2 ZNF319 DDI2 KCTD12 DUSP7 FRAT1 TMEM267 DTX3L IRAK2 AP1S3 DYRK3 AHCY EDNRB RNF19A RHPN2 TMEM47 ERRFI1 ISG20 GPATCH4 LPAR6 CEP78 TRIM21 MX2 ZNF383 PELI1 C2orf69 P2RY1 SMARCAD1 CXCL11 ABCC9 MLKL PMAIP1 MEPCE C1orf74 SAP30 RIMOC1 RGS2 MACIR FKBP14 CIITA INHBA PIK3AP1 IFIH1 STOM SMYD4 CHKA ZBTB1 CEBPB ZNF250 SLC4A7 MIOS RNASEL FAM53C ABHD10 HAT1 FAM222A MCOLN2 SESN2 CDK19 IRF1 JCAD IRS2 PEX11A OSER1 GPR85 TMEM26 RFTN2 ADAR F3 ZNF174 LZTS2 DUSP5 DSTYK TP53INP1 IL6ST HMMR DFFB ZNF791 TOB1 STXBP1 FUNDC1 SLC25A19 BCL6B UBTF STX11 ANKRD33B ID3 KMT5C TRAF6 PALMD NOL4L GPD2 RGS16 WDFY1 FBXL20 NPBWR1 NEURL3 JDP2 RARA SERPINB2 TRIM56 B3GNT7 ZNF10 PDP2 ZC3H12C ZNF713 RBBP6 TMEM243 ZNF140 RASL10B FOXJ2 ATF3 B3GNT5 ZNF526 OSBPL7 RUNDC1 ARAP2 PCNA DDX60 MOCOS NOPCHAP1 CNP TRIM32 ZNF668 MCL1 TRAF2 TNIP3 HSPA1L CNPPD1 DNAJB4 EDN1 FOXS1 EFNB2 AFF4 CITED2 MTMR1 ZNF175 ZNF662 LRIG2 HGF FBXO30 ZNF449 STAG2 ZFP36L1 CD48 CD274 JRKL TNFSF9 TIPARP CDC42EP4 ICAM1 KLF5 KDM3B CEP97 NUP62 RIGI PRDM8 ZNF703 IL1A ID2 PSMD10 SLC30A1 RELA CFAP74 ZUP1 MED1 CXCL8 MSL2 RSBN1L TRIM65 SUSD6 REL ZNFX1 PPEF2 DAXX UBA7 PTGER2 THNSL1 NFKB1 STEAP4 CD80 RGS1 ZBED5 GPCPD1 DHDDS TOR3A ORC5 DAAM1 IL23A HYAL2 SHQ1 DHX58 DOK1 TAP1 ACOD1 MBLAC2 ZNF48 CD69 SMARCA5 ISG15 ZNF649 MNDA TNFSF10 PTGS2 EHD1 NUPR1 PLEKHA4 OLR1 PHF6 NLRP12 HSH2D TADA2B MTRFR STN1 IFNG TEC TSC22D1 PHF23 SEMA4B CLMP IL6R ZNF697 MAPK14 SIAH1 ENTPD7 SLC17A5 TUBB6 ZFP36 DNAJC16 DNMBP MB21D2 PLK2 PNRC1 GATAD1 HLA-DOB B4GALT6 SLC35A5 DUSP16 LENG9 CCL11 SPSB2 IFNA1 CSF2 JUNB CXCL9 SIRT1 PDE4B HS6ST1 RAPGEF2 BCLAF1 CALCOCO2 IFIT2 SOCS1 ZBTB14 ATAD5 LIF NFKB2 BATF3 TMEM70 ARG2 MARCKS ANXA1 MIDN TBC1D9 DEPDC1B PABPC1 ALAS1 B4GAT1 YAP1 GVQW3 EGLN2 ARRDC4 JAG1 PRMT2IP OPTN DMD LITAF ERF PPP1R3D RGS4 IL1B IL6 PDLIM5 RFXAP KDM6B COA4 TRIP10 INAFM2 HIP1R OAS2 GADD45B ZNF322 ARHGAP9 LPIN2 THAP3 MORC3 PHF12 TRIM41 RASSF2 RIT1 UBE2L6 FOSL2 SLC11A2 THAP11 WARS1 HERC5 MTNR1B CMTM6 LARP1B CASP10 XKR8 S100A2 TBC1D10B RELB NFKBIZ TRIM26 ETV7 ELOVL7 ZBTB7B HPS6 KIF27 SSH2 CENPC OTUD1 DCUN1D3 SOCS3 ZSWIM1 TMEM120B LYSMD1 IL27 DNAAF2 MTURN PKIB RNF19B MAGEF1 DUSP4 BCL2L14 TNFSF13B TANK RAB30 IL23R ELF2 PRDM1 TNIP1 GTF2H4 POGK RND3 SEMA4D DEUP1 MAP3K8 FMNL3 IFI44L CBLN3 TLR2 GFPT2 RBM47 CLP1 KCTD21 ZFP14 DEDD2 TCP11L1 SLC39A10 PRDM2 CMPK2 PARP14 CXCL2 PAQR8 TIFA SIRT4 NR4A2 DDX3X ZNF768 JAK2 SLC35G1 PTGIR ZNF740 ABL2 ZBTB42 IL27RA FAM177A1 RGL1 ADRB2 DUSP1 ACSL1 ITGB8 PPM1K TOPORS DCLRE1A MAPKAPK2 CASP8AP2 IL7R ELL2 IQCC IFNLR1 P2RY14 TRIM38 RGCC ACER2 HMGN5 VCPIP1 KMO ZSCAN16 IRF2BPL IFNB1 CENPU CACNA1A PTGES3L ZNF584 CASP9 NR2F6 ZCWPW1 CCNG2 CFAP36 CDHR4 LIX1L PLAUR DLL1 ABHD17B TAB3 ICAM5 CEBPE BNIP5 RASGEF1B ZNF2 ABCA1 RGMB ABRAXAS1 TNFAIP3 CLEC14A ACAP2 IFIT5 STAT5A SAMHD1 ANKRD22 SLC19A2 TNFAIP6 SLAMF7 CDK12 ZYG11B CHST14 DNAJC28 TFEC LONRF1 DORIP1 IL4I1 PHLDB3 PIP5K1A CD14 ARX IL18 CCR5

Column: Data_Sheet_2.xlsx-DEG_6h_Poly_IC-Unnamed_7
Caption: we identified 5,760 genes that were differentially expressed (DE) between non-stimulated and stimulated AM (**Supplementary File S2**)  Click here for additional data file
Genes (1419): CCL2 CRLF3 BRI3BP PRKAR2A ENDOG NCOA1 PIGY LPCAT2 ACOD1 MREG IKZF1 STEAP4 CYBRD1 BRCA1 SLC35D1 DUSP7 TXNRD1 TPM1 CHSY1 FBXO39 TEC WTAP MPZL1 CEP152 ARHGEF16 PDE4B GZMA NTHL1 CDKN2B MYO10 RMI1 BAG3 MSC TMCC1 ADAMTS15 KLF5 MAP7D2 FAS NKX6-1 PAOX EMB TMEM154 SLCO4A1 SBF2 ASS1 HDAC7 CACNA1A EZR CIITA CLIC3 LGALS3BP CRYBG3 MCM4 PDK2 FUBP1 SLC22A3 MX1 ACOX2 SLC35C1 GDAP2 GIMAP8 SMAD9 METTL21A PIM3 RAB4A ATP2B4 GPR84 UNC13D WASHC1 STXBP1 TRIM5 IRS2 ACAA2 PLCL1 NT5C3B EFNA5 ZSCAN2 ARL6IP5 MASTL RPS6KA5 TEK SLCO2B1 KIFC3 ZFAND2A LMAN2L DOCK10 MYO1E ATAD5 RBFOX3 USP25 FAM53B NFKBIZ GADD45B HSPH1 CCDC191 EXPH5 NOTCH3 THEM6 TBC1D9B C1QL2 MOB4 PRELID1 IRF7 TIFA BRWD3 MAN1C1 NLRC5 HECW2 GHSR MMS22L MARCHF5 URB1 IFIT1 IFIT2 LOXL3 MIMS2 MIDEAS CORO2A TAX1BP1 FKBP5 MEGF9 NAAA RGS5 DDX60 PRCP CD84 PITPNC1 SOD2 EMC9 PAG1 PLEKHA7 RIC1 CPB2 NBN TRAF7 SEPTIN11 MYCL RASSF5 CDKN2C SLC71A2 SGK1 TST PKIB TET2 AP1S3 ZC3H12D TICAM1 ID2 RASGEF1B PSD3 GPR155 CASP8 PELO UTP20 KLHDC8B DOT1L RARB CHST4 CD69 RIPK2 OAS2 ABTB1 PCNA SNX15 NFKB2 COX7A1 DCSTAMP MCL1 NECAB3 RASGRP2 TAB2 AFAP1L1 ACBD3 CD40 TLCD3A PCYOX1 GAMT PLEKHO1 CSRP2 FAM111B EVL CBR4 PER3 KHNYN FABP3 ERRFI1 ELMO2 TMEM150A KLHL13 MARCO SECISBP2 MIDN PTGS1 RFTN1 CD2 LMO2 RAB12 PLAC8 PLEKHM1 NLRX1 C9orf72 CFLAR TCFL5 GFOD1 ADGRE3 NCK2 BATF ISG15 PMP22 SLA ZBTB5 AARD VCPIP1 TP53INP1 RNASEH2B TYRO3 MAD2L2 NSD3 CTNNBL1 STRBP USP54 ADA TAFA2 BRD3 CFAP36 TUT7 SFXN5 SHISA5 SLC16A1 SERPINB7 CTH DUSP2 SNX21 POGLUT3 NACC2 DCLRE1B RGS1 IFIT5 VWA5A ANKRD22 PYGL CMPK2 HDAC9 CIDEB INPP1 DROSHA SLC1A3 TGIF2 TTC3 IL4I1 DEPDC1B PNPO RRBP1 SH3PXD2B MRI1 REL TIGD2 PREB C9orf152 RHOBTB2 SMPDL3A RIGI MED13 MPP1 HECTD4 FAM120C E2F1 CHCHD10 DUSP10 MYO1F IFI35 C8orf82 TIPE2 AK7 PHC3 ATRN TESC FOCAD P2RY13 BBX FRYL TMEM140 NRP1 CCRL2 IER5L FAIM FGF11 FBXO7 ZFAND4 HERC5 TNFSF12 SAG ST6GAL1 RHPN2 MTMR12 MBOAT1 C3orf38 ESRP1 CAPN3 IRF1 CRYBG1 CTPS1 BTK EDN1 LAMP2 TRAPPC3L ISOC1 CCSAP FGL2 CMTR1 FKBP14 ERAP2 MAP3K6 RNF19B RAB34 HAAO ATG4A CFAP184 CLCA1 ACAP3 AOAH LPAR6 PRKDC ANXA1 APRT DEUP1 FAM222B L3HYPDH RNF169 STEAP3 ARMCX4 SLC7A6 TRIM7 WFS1 TMEM229B CXCL11 ZFHX2 PLAC9 NECTIN2 MARVELD1 PLAU FOXS1 HEATR3 DTX3 NMUR1 SCIMP JUP SLC25A29 MMP28 CDC42BPA PIK3IP1 PLEKHA8 FGFRL1 SNX24 AMBN PEAK1 LEF1 C1orf198 SLC7A8 INTS2 SFXN3 CADPS2 IP6K1 CCNG2 ECT2 C3orf70 PARP3 FAM81A SLC48A1 TSC22D1 TENT4B TREM2 PSMD10 PLAAT3 TCIRG1 ARHGEF3 TAP1 RNF39 SLC25A43 TTC9C C4orf46 BID NMI INPP5D EVI5 CHRM3 RNF149 PACS2 CNOT4 BLTP1 BAG2 STK11IP ZNF791 NBEAL2 TACC2 KYNU ZNF251 ABTB2 GAREM2 ZSWIM4 SCLT1 COTL1 PCED1A NAGLU MASP1 CDK12 FIG4 IFNLR1 FMR1 IFI44L FOXJ2 R3HDM1 PIGN RSAD1 SH3BGRL2 SAMD8 PSMA6 ZBTB10 CCL11 OIT3 OGFR QTRT1 CRACR2B RAB23 KLF4 TYSND1 TAMM41 JCAD WNT9A DNPEP JPH4 HMOX1 ASRGL1 CYLD SLC37A2 ACER2 CYFIP2 SLC25A22 GPR146 TBC1D22B SHTN1 DBNDD2 ZDHHC20 ID3 XRCC3 MAP3K7 NRP2 CMTM6 USP18 AGFG2 MATK MCCC2 SGPP1 ADCY9 ARL11 DUS2 SCAMP5 JDP2 MXI1 NOL10 GPR34 TNIP1 ASB13 BAHCC1 PDHB VPS54 TCEAL1 AQP11 JAK2 IRF2BPL ZNF697 EIF2B3 RAB3A MMS19 TOR1B CYP4V2 ELF1 NAMPT BDH1 SPIRE1 IRF2 DAXX WDR93 SLC24A4 EEFSEC DAAM1 AXL PALD1 SAMD1 ANKFY1 CD274 TMEM223 SLC19A2 TMEM17 STOM TBC1D32 RNF114 CLSTN3 RNF24 ABHD12 B3GNT2 TMEM201 IFIH1 TMEM52 FBXO30 CAD CAMK2D NFKB1 ARRB2 CGAS HORMAD1 TNFAIP3 HS6ST1 RNF103 PHC1 CD80 TESK2 LAP3 SLC12A4 CUL7 TRAIP MAP4K2 XBP1 KIAA0513 GDF9 SARM1 CCR5 TIGIT BCL2L14 RFTN2 WDFY1 GNB4 PDCD1LG2 SFXN4 ZHX3 ATAD1 HMGN5 PRAM1 CNDP2 PPARD ABCC3 ETS2 GPR132 DUSP5 SOCS1 NOD2 CAB39L CASP1 ACTN1 EHBP1 HYAL1 TMEM53 NINJ1 RNF152 TRAFD1 PDGFRL NFATC2IP DHX34 GZMB ACACA TLR2 EMCN NFE2L2 SLC25A4 DLEC1 DNAJC1 MCRIP2 ABCD4 PXK MAGIX CD163 SPAST HMMR NOA1 MCOLN2 MYO1D VARS1 CSRNP1 POFUT1 C5AR1 CA5B GLIS3 ADCK1 PDK4 RAB11FIP3 CAMKK1 DAB2 TFRC PALMD IL1A MTFP1 MACO1 HSPA12A LRRC75A ARHGAP45 EPB41L3 DNMT1 MINDY1 HLX SLC29A1 PYCR3 PAQR4 RUNX2 RXFP1 PARP9 STXBP5 C5AR2 GCNT1 UBQLN4 CLIC2 GIMAP7 NIPSNAP2 RANGRF RARA MTURN HDAC6 RALA ERG28 MCF2L EVI2B FAM111A RNF19A METTL1 UQCRQ SIPA1 TLK2 CD14 OASL NFKBIA IFI6 ADAMTS1 CD101 DNAJA4 HGH1 PARP12 GPR171 NDUFAF6 ZNF449 TRIM25 PGAP4 NPTX1 PGP CIP2A AGO2 EZH2 HES4 FLOT2 PTPRJ PPA1 PLXNC1 SYNM TXNDC16 CD48 RPUSD1 RBBP9 PPP3CC S100A2 SFXN1 FAM107A HEG1 MTNR1B LPCAT4 DNAJA1 BCLAF1 SGCB AMOT ENOSF1 GMPR PEX11G ABL2 TNFAIP6 CBX6 SEMA4D CORO1C PTGES2 ABCC9 ZNF804A GALT LETM2 BIRC3 BCL2A1 PDGFB SAMD9 MRAP2 DYRK1B AGRN CASP6 APBB1IP ARHGAP15 IL6R MGAT3 FAF1 TMEM237 PPFIA3 DMD ITGB5 ORAI2 MLKL SKI ACAP2 IVNS1ABP C2orf69 SPSB1 PTPN13 IL15 VAV2 PCF11 SURF2 SLC8A1 THNSL1 CNP HNMT UBE2L6 HDGF MACC1 AMPD2 TOB1 PIK3CD PSTPIP2 ENPP1 PNP SRP19 CRYZ HEATR9 COQ2 DDX3X BTG2 CALHM2 EEIG2 WASHC4 ZBED1 RHBDF2 GLCE LGR4 PTPN6 UBTD2 NLN SS18L1 RAC3 SLC43A3 PRNP DAPP1 TIGAR NEIL1 NGLY1 OPTN CCL3L1 TARBP2 CFL2 ILDR1 IDO2 FNDC3A RADIL HMCES SERPINB10 MOV10 CTC1 PHLDA1 RNASEL DISC1 VARS2 GNG2 PABIR2 GYS1 SAMHD1 LITAF LIPG KMO PNPLA2 FAT1 FUNDC1 DNMT3B CEPT1 HSPA8 CALCOCO2 UGCG IER3 IGSF8 STRADA ILRUN BAG1 HMGB2 ADGRG6 RELT ISG20 CHAF1B ALDH1L2 TOMM40 ADO PLSCR3 NT5DC1 TMEM97 RAP2A JUNB GTPBP1 IL7R CHMP7 UNC119 CLMP SLC30A9 RUNX3 ADGRL2 RPS6KL1 UQCC6 SLC40A1 PABPC1 TRAF3IP3 QTRT2 ADCY5 TMEM145 CEP162 NYNRIN RUNDC1 ITSN1 HERC6 RBM47 SNX10 SYNE2 BST2 SLC5A4 FAM91A1 TOR3A RFX2 FAM149A DTNBP1 RAD51B DOK6 WDR76 INPP4A PTGES IRF5 AMER2 ARHGAP18 PIK3CG WARS1 DDX27 PPP1R14B CD86 ADM SMCHD1 ADSS2 GVQW3 ANKH PLA2G2D ACSL1 ELMO1 ARV1 BATF2 CNNM4 ZDHHC7 RBM4 FRMD3 DDB2 JAG1 MORC3 ITGB8 SLAMF7 MED11 NUB1 IFITM3 GNG11 ATP9A PPIF RBM23 OLFM1 UBE2D1 LCORL DZIP1L EPS8 EIF2AK2 EPRS1 HDDC3 B4GALNT1 RGS14 RIOX2 PELP1 HACL2 SLC1A5 LMNB1 SAT1 AKAP1 STX11 SNX18 PRRG1 IMPA2 UBASH3B TLR8 P2RY1 ST3GAL3 GK5 TRAF1 ZNFX1 DTX1 SRSF3 ADAR TMEM243 TFAP4 GPBP1 RMI2 ATF7IP2 ARAP2 RASAL2 DPP3 DENND1C PTOV1 SEMA6C VXN SASH1 OTUD4 PTGR1 OSBPL1A SLC45A4 DECR2 LIN52 THBS1 PRIMPOL MRPS26 GPR82 TRO ZHX2 SLC68A1 IRAK2 RASA1 VPS13C PASK IL6ST MAP4K5 GBP2 USP6NL GBE1 IKBKE RHBDD1 ZNF598 ALG5 CFD SUCO CLEC14A PRRT4 CDK5R1 TSKS SLC2A6 N4BP1 GCK BHLHE40 TDRD7 PRKAB1 CYP27B1 ITGA4 MTAP ALAS1 WAS EEF1AKMT3 FILIP1L AHR NUP98 RNF213 PTK2B RBMS2 NEURL3 NECAP1 CDHR4 TBX1 RELB PTGES3L CHPT1 VCAM1 APP TSPAN14 HAP1 JPH1 H2AC6 SERPINB8 IL1B ARHGEF25 KLHL22 ENTPD7 SULF2 SLC25A40 PRR5 DTX3L SLC13A3 PARP14 PHLDB1 KLF9 SOWAHD DNTT LRRC24 DNAJC13 LMO4 ARHGAP17 COMTD1 ABHD6 ABCA1 SLX4IP CLEC2B LIMK1 C19orf38 VPS37C RICTOR ATP13A2 POFUT3 CCL5 ZNF618 TNFSF11 LPXN S1PR2 HHEX SLC25A38 MX2 RFWD3 ASAP3 BHLHE41 PABPC4 BAK1 C1S MICAL1 SCARB1 PTPN23 IPO13 TM6SF1 CBLN3 BSPRY LRRC25 WBP4 ACOX1 PNRC1 SAP30 C2 SLC25A28 ICAM1 HR CSRNP2 FOXP4 THAP9 TBC1D2B ABCB6 PANX1 FBXL20 TCF7L1 TRAF2 RFX5 AUH SETX TRIM38 MTCP1 P2RY14 AP5M1 FMNL3 RHEBL1 FYTTD1 CCDC126 NBR1 NISCH STAC2 ALDH2 THOP1 DPY19L1 SMAGP SDHB CENPU SP110 DNAI7 ENTPD5 MOB3C SEMA4A SLC36A4 OSBPL7 TMEM268 SMOX SLC10A4 CTDSPL TIAM2 PTGES3 OTULINL TAPBP SMAD7 MTHFD2 TRIM21 LONRF3 SLC6A9 STRIP2 NPL PARN C1R STX17 HIRA NEO1 GTF2H1 ZCWPW1 SHFL SSBP4 VNN2 TRIM14 ESRP2 PNPT1 PRRG4 C21orf91 COL14A1 PIK3AP1 CLIC4 ANKRD66 ANTXR2 C2CD2 PARVG CXCL9 BNIP5 CAMK2G NFE2L3 DORIP1 ARHGAP23 DLL1 SMAD6 STN1 PLCD1 PPEF2 FAN1 XPOT HLA-DOB LBR MERTK CCDC107 PRRT3 EXOSC5 ARHGAP9 PFAS IRAG2 BCL6B TNFSF10 MARCKS TMEM47 AGBL2 SACS OXLD1 USP15 TMEM50B SLC25A24 RND3 RUFY3 FSTL3 TNIP3 TENT2 UBA7 RCSD1 KCTD13 UBXN11 JADE2 HRAS SIRT1 PAM PON2 COLGALT1 GGN DHX58 TGFBI ABCC5 CCDC86 SPIN3 NLE1 TNFSF13B PLXDC1 FUOM ARL5B PSMA3 CCDC6 CYREN PHF21A RASL10B RUBCN SLC27A4 SLIT2 RSAD2 SPTBN1 SFXN2 PHACTR2 IGFBP4 NUPR1 DDAH2 PSMB8 TENT5A RILPL2 VDR DLG3 ETV3 ALDH7A1 IFT25 RCAN3 HACD4 DOCK4 ASB4 PTCH1 NFKBIE AMIGO1 FAM217B DPY19L3 CCDC85B LIPT2 PML FASLG BCL3 MAT2B CASP10 ETV7 CXCL8 ABCB9 CHST14 THRB LNPEP TBC1D8 KLF7 CUL2 ADAP1 SERPING1 RNF125 SUSD6 IL27RA PPP2R2A FUT8 C2CD3 ARHGAP25 SLC16A7 HSDL1 DGKD SFMBT2 ATP23 PPP1R3B SLC22A15 TRIM26 ETV5 TOP1 PMAIP1 RFXAP TMEM8B SERPINF2 SLC4A11 TTC13 RASSF4 TMEM71 TLE4 CASZ1 TSPAN13 ATIC PPP1R3E FAM20C PLEKHA4 CXCL10 EHD4 HES7 CXCL2 MAP3K8 ECHDC2 CRACR2A MNDA ZC3H12C RAB30 SMIM3 SLC60A2 SIGLEC1 TMEM156 RASA3 CFAP74 RBL2 CCM2L MDN1 CORO1A ELOVL5 RELCH ZNF599 LGALS8 ELL FGR LYSMD2 DNAJB4 SLC25A13 TRIM65 INSR AMOTL2 DYRK2 CEP44 CASP3 DMXL2 TAPBPL IL27 MOCOS RALGAPA2 ENOPH1 TBC1D1 EWSR1 DAGLB MAMDC2 MCM6 SULT1C4 LTB4R TIGD7 CNIH4 EPHX3 RAB11FIP5 EPHX1 ATF5 CHAC1 PARP11 SLC41A2 SPAG1 RAPGEF5 PDGFC ZBP1 ZNF395 GSTK1 UBL3 ZNF280B TTF2 IL23R HPCAL1 GPBAR1 NAALADL1 CMBL PSMB9 NKIRAS1 CYTIP ZFYVE21 STING1 IDO1 ATP13A3 HHLA2 TRAM2 BIN2 ATP8B4 BLNK SMPD2 CYP7A1 ATP1B1 PTAFR STARD3 TPD52L1 ARHGEF40 SNX25 CARD9 FAM89A MXD1 FAM219B ZMAT3 RRAS BMPR2 TFEC BLTP3A COXFA4L3 RFLNA SLC46A3 ZNF362 CSF1 C19orf81 TMEM26 RGS19 SLC46A1 METTL8 PLCG1 MED25 SGK3 ANKMY2 EPSTI1 ANKRD49 JADE1 KRT23 SC5D KIF27 ABHD4 ZBTB20 ETFRF1 ZMYND15 SPRY2 CD38 GM2A GTPBP2 ABHD17B MAX MR1 SLC27A6 CNNM3 MARS2 UNC93B1 PSMF1 CALHM6 PRR5L SERTAD1 RC3H2 TRIM56 ZNF639 AQP9 HLA-DRA RGCC FBXO48 IFI44 BPNT2 STAT2 LYPLAL1 ATG5 KDM5A MNAT1 ZCCHC2 CHMP5 ITPRIP ENTREP3 TGFBR2 IL2RA HSH2D C1QTNF2 SNN AP1G2 SLC11A2 STAT1 NHERF4 AKAP7 SIDT2 ZNF239 SNX6 SERPINI1 DRC12 PADI2 FRZB TCF4

Column: fgene-11-00817.nxml--LPS
Caption: motifs in H3K27ac peak regions increased by LPS-2h, LPS-6h, Poly(I:C)-2h and Poly(I:C)-6h treatments, respectively (**Table 4**)  Upregulated transcription factors with predicted DNA binding motifs in regions enriched for H3K27ac in stimulated AM6h-UpELF1IRF1NFKB1IRF2NFE2L2
Genes (8): IRF4 NFE2L2 CREB5 PRDM1 RELA NFKB1 IRF8 IRF1

Column: fgene-11-00817.nxml--Poly_I_C
Genes (6): IRF2 IRF4 NFKB1 STAT1 IRF1 NFE2L2

Column: fgene-11-00817.nxml--Unnamed_2
Genes (7): IRF1 IRF8 KLF5 NFKB1 RELA EHF PRDM1

Column: fgene-11-00817.nxml--Unnamed_3
Genes (5): NFE2L2 NFKB1 IRF1 IRF2 ELF1

Column: Data_Sheet_5.xlsx-PolyIC_2h_over_LPS_2h-Unnamed_7
Caption: aim of identifying genes specifically induced by LPS versus Poly (I:C), and vice versa (**Supplementary File S5**)  Click here for additional data file
Genes (92): PLAUR PORCN CXCL11 TENT5A TNFSF10 MFSD2A NFKBIZ RASSF2 STN1 PIM2 IFNA1 AMOT DUSP2 CSF3 ZC3H12A BHLHE40 SLC25A19 IL12B KLHL25 SLC16A6 CXCL2 RHEBL1 IFNB1 SOCS1 BATF3 HR SOX4 IER3 PPP1R15A LIF PLAGL2 FOSL2 IL23A PLK3 CH25H NFKBID NOS2 ZFP36L2 CEBPB SERPINB7 KLF3 DUSP1 MEPCE PIM1 CSF2 CEBPE GPR65 B3GNT5 TICAM1 CCRL2 GPR84 PALMD IL10RA MAP3K8 TNFSF13B TMEM88 EBI3 RHPN2 PDCD1LG2 HILPDA CDC42EP2 MTURN ZCWPW1 UBA7 AMOTL2 IL1A NFKBIA NFKBIE CFAP74 DYRK3 CACNA1A CDK5R1 SLC11A2 BCL3 CXCL10 KDM6B MACIR RNASEL CDHR4 G0S2 TIMD4 FKBP14 LPAR6 RNF152 VEGFA GPR132 ZFP90 PANX1 GDF15 TNFAIP2 PTAFR SKIL
